Paper: PMC5916288
Gene lists read by software from the paper's tables and supplementary files (Rummagene). Names were converted to human gene symbols, whatever the organism studied; row order is not kept.

Column: ECE3-8-3851.nxml--Variable
Caption: PPI, CI, and NCR were consistently insensitive to the gap size and block (Table **4**)  Overview of main effect of gap size on functional diversity indices of soil nematodes in spruce plantation based on linear mixed models with gap size as fixed factor and block as random factor∑MIMIMI2‐5PPIBICIEISINCR
Genes (5): CACNA1A MITF NDUFB6 SERPINB1 SI
